Source: Rummagene, which extracts columns of genes from supplementary tables. Genes are given as human symbols even where the study used another organism, and not in the table's order.

Genes (33): ARHGEF6, CCR1, CD1D, CD40, CD40LG, CD44, CD8A, CD8B, CDKN2D, CX3CR1, DPP4, DUSP1, FAS, FASLG, GATA3, ICAM2, IL18, IL1R2, ISG15, ITGB1, JUNB, LCP1, MGAM, NFKB1, NFKBIA, PLS3, PPIA, RHOB, SELL, SOD1, STAT4, TNFSF10, VEZF1
Column: 20021726.nxml--Array_experiment
Caption: well as sequences of the PCR primers used to obtain the results shown in **Table I**  Verification of Array Using Quantitative Real-time PCRSymbolDUSP1PLS3ARHBJUNBITGB1TNFSF10CX3CR1ISG15CDKN2DICAM2CD1DGATA3SELLCD44CD8ACCR1STAT4IL1R2CD8BDPP4TNFRSF5CYB1B1IL-1R1NFKBIAARHGEF6ZNF161SOD1PPIANFKB1MGAMTNFRSF6LCP1TNFSF5IL-18TNFSF6

Paper: PMC2193901
